Paper: PMC8633446
Gene lists read by software from the paper's tables and supplementary files (Rummagene). Names were converted to human gene symbols, whatever the organism studied; row order is not kept.

Column: fcell-09-715905.nxml--Unnamed_0
Caption: MSC and HepG2 co-culture modulated cytokines and chemokines upon interaction with activated PBMC cultures (**Table 1**)  Secretome of the tripartite interaction of MSCs, PBMCs, and HepG2 cellsTNFαIL-5IFNγMIP1αIL-2RIL-17AEGFIL-13IL-10MIP-1βIL-4GM-CSFIL-15IL-12/IL-23p40IFN-αIL-8CXCL9CXCL10G-CSFVEGFFGF2HGFCCL5CCL2IL-1RAIL-6IL-2IL-1bIL-7CCL11
Genes (18): CCL11, CCL2, CCL5, CXCL10, CXCL9, EGF, FGF2, HGF, IL10, IL13, IL15, IL17A, IL2, IL4, IL5, IL6, IL7, VEGFA
